Source: Rummagene, which extracts columns of genes from supplementary tables. Genes are given as human symbols even where the study used another organism, and not in the table's order.

Genes (13): LAMP1, MAP1LC3B, ATP6V0E1, SQSTM1, MCOLN1, CTSD, GLA, ATP6V1H, VPS18, ATG16L1, CTSB, CTSS, GAPDH
Column: mmc1.docx-0-Gene_name

Paper: PMC7264467
